Paper: PMC11078728
Source: Rummagene, which extracts columns of genes from supplementary tables. Genes are given as human symbols even where the study used another organism, and not in the table's order.

Column: 41380_2023_2314_MOESM7_ESM.xlsx-MPH_694genes-Unnamed_3
Genes (663): ABAT, ABHD3, ACSS2, ACTB, ACVR2A, ACVR2B, ADAM11, ADAMTSL3, ADCY1, ADCY3, ADRA2A, ADRB2, AFF2, AFF4, AGO2, ALDH2, ALDH4A1, ALDOA, ALDOC, ALK, AMPD2, ANK1, ANK2, ANP32B, APBA1, APBA2, APOB, APP, ARF1, ARGLU1, ARHGAP20, ARHGAP23, ARHGAP39, ARHGAP5, ARX, ASAH2, ASAH2B, ATP13A3, ATP1A1, ATP1B1, ATP5F1A, ATP5F1B, ATP5MC2, ATP5MG, ATP5MK, ATP5PF, ATP6AP1, ATP6V0E1, ATP6V1B2, ATP6V1E1, B3GAT1, BAHD1, BCAS3, BCHE, BLVRB, BMP1, BOLL, BRD2, BRD4, BRDT, BTBD8, CA12, CA14, CA6, CA9, CACNA1B, CACNA1I, CACNA2D4, CADPS, CALB2, CALM1, CALM3, CAMK1D, CAMK2D, CAMKK1, CASK, CASKIN1, CASKIN2, CCN2, CCNG1, CD164, CDC14B, CDC23, CDK11B, CELF5, CFDP1, CHD7, CHI3L1, CHIT1, CHRFAM7A, CHRNA1, CHRNA2, CHRNA4, CHRNB1, CHRNB2, CHRNB4, CIC, CIDEA, CIDEB, CIDEC, CKM, CLCN2, CLSTN2, CMAS, CNGA1, CNGA3, CNGA4, CNTNAP2, COL13A1, COL4A1, COX5B, COX6B1, COX6C, COX7C, COX8A, COXFA4, CPEB1, CPEB2, CPEB4, CPLX1, CRB1, CREBBP, CRYAA, CRYAB, CS, CSDE1, CSNK1A1, CSNK1G2, CTBP2, CTDSP1, CTNND2, CUX2, CYBRD1, CYCS, DACH1, DAZAP1, DBI, DDIT4, DDIT4L, DDX17, DGCR2, DGKH, DGKQ, DGKZ, DHRS11, DLG1, DNAAF2, DNAJC12, DNM1, DOT1L, DPEP2, DPP10, DRD2, DSCAM, DSCAML1, DTNB, DUSP7, DYNLL2, EEF1A2, EGFLAM, EGR2, EIF4A1, EIF4A2, EIF4E2, ELAVL2, ELAVL4, ENO1, EP300, ERAP1, ERAP2, ERC2, ERG, ERICH2, ETFRF1, EVA1C, FABP3, FABP7, FAM107B, FAP, FAT3, FAU, FAXC, FIS1, FLI1, FLOT1, FLVCR2, FMNL1, FMNL3, FOS, FOSL1, FOSL2, FURIN, FUT3, FUT9, G3BP1, GABBR1, GABRP, GAD1, GALR2, GARNL3, GCK, GDAP2, GFRAL, GGPS1, GGT1, GLRA1, GLUL, GLYATL3, GNAO1, GNB1, GNG13, GOT1, GPC5, GPR158, GPR21, GPR52, GPT, GPT2, GRIA3, GRIA4, GRIK1, GRIK2, GRK3, GRM3, GSK3B, GSN, GSTT2, GSTT2B, GSTT4, GUCY1B1, GUCY2F, GULP1, H3-3A, H4C13, H4C14, H4C16, H4C4, H4C6, HCN3, HDAC6, HECA, HELZ, HIPK2, HIPK3, HLF, HMGB2, HMGB3, HNRNPAB, HNRNPL, HNRNPR, HPCAL1, HS3ST5, HSP90AA1, HSP90AB1, HSPA1B, HSPA5, HSPG2, HTR1A, HTR4, HYKK, IGF1R, IGF2BP1, IGF2BP2, IGF2BP3, IGLON5, IGSF9, INHBA, INHBB, IP6K1, IRF2BP1, IRF2BP2, IRF2BPL, ITM2A, ITM2B, ITM2C, JPH1, JPH2, JPH3, JPT1, JPT2, KAZN, KCNA1, KCNAB1, KCNAB2, KCNB1, KCNB2, KCNH1, KCNIP1, KCNIP3, KCNIP4, KCNJ12, KCNJ2, KCNJ4, KCNK18, KCNMA1, KCNN1, KCTD12, KCTD16, KCTD3, KEL, KIF13A, KIF1A, KIRREL1, KIRREL3, KMT2E, LARP4, LCOR, LCORL, LCP1, LHX8, LMLN, LNPEP, LOC400499, LRP2, LRRC4C, LRRN2, LSAMP, MADD, MAP1A, MAP1B, MAPK1, MAPT, MARK3, MBNL1, MBNL2, MDH1, MDH2, MEIS1, MEIS2, MELTF, MEX3B, MEX3C, MFSD6, MICOS10, MKNK1, MMP15, MOB2, MOXD1, MSI2, MSN, MSRA, MSRB3, MSTN, MT-ATP6, MT-CO3, MT-ND1, MT-ND2, MT-ND3, MT-ND4, MT-ND5, MYLIP, NAGK, NCAM1, NCAM2, NCOA1, NCOA2, NCOA3, NCOA7, NCOR1, NCS1, NDRG3, NDUFA1, NDUFB3, NEGR1, NFIA, NGDN, NIPBL, NKX2-4, NOS1AP, NOTCH1, NOTCH4, NOVA1, NPC2, NPTN, NR1D2, NR1H3, NR4A2, NR5A1, NR5A2, NRCAM, NT5DC1, NTM, NTN1, NUPR1, OAZ2, OCA2, OPCML, OTOP1, OTOP2, OTX1, OVGP1, OXR1, PABPC1, PABPC1L, PABPC3, PABPC4, PABPC4L, PABPC5, PAFAH1B1, PALS1, PAN3, PAX6, PCBP3, PCYT1A, PDE11A, PDE1A, PDE4B, PDE9A, PDK3, PFN4, PGAP2, PHACTR1, PHACTR2, PHGDH, PICALM, PIK3R3, PITPNM2, PKM, PKN2, PLCB4, PLCXD1, PLCXD2, PLCXD3, PLIN2, PLPP1, PLPP3, PLS3, PMP2, POSTN, PPARA, PPARD, PPARG, PPIB, PPIF, PPM1A, PPP1CB, PPP1R9A, PPP2CA, PPP2R5E, PPP3CA, PRKACA, PRKACB, PRKAR1A, PRKAR1B, PRKAR2A, PRKCA, PRKCE, PRKX, PROX1, PRRC2A, PTBP1, PTBP2, PTBP3, PTPN11, PTPN9, PTPRB, PTPRD, PTPRG, PTPRN, PUM2, PURA, RAB11FIP4, RAB5B, RAB5C, RALA, RAP1A, RAP1GAP, RAPGEF4, RBFOX1, RBM39, RBMS3, RBPMS, RCVRN, RGS17, RGS7, RGS7BP, RGS9, RIMBP2, RIMS1, RIMS2, RNF38, RPL10L, RPL13, RPL17-C18orf32, RPL21, RPL24, RPL28, RPL29, RPL31, RPL36, RPL36A, RPL38, RPL39, RPL39L, RPL5, RPL8, RPL9, RPLP1, RPS10, RPS13, RPS20, RPS21, RPS23, RPS27, RPS27A, RPS29, RPS3, RPS3A, RPS6, RPS7, RPS9, RRAD, RTN1, RTN3, RTN4, SCD5, SCN11A, SCN8A, SCP2D1, SCRT1, SDC1, SDC2, SDC4, SDHAF4, SEMA6A, SEMA6D, SERBP1, SERPINB1, SERPINI1, SETD5, SH3BP5L, SH3GL3, SH3KBP1, SHANK1, SHF, SIN3A, SIN3B, SLC12A4, SLC16A12, SLC17A3, SLC17A4, SLC17A5, SLC18A3, SLC1A3, SLC22A4, SLC22A5, SLC24A2, SLC24A3, SLC25A3, SLC25A4, SLC2A1, SLC2A3, SLC2A8, SLC36A1, SLC36A2, SLC36A3, SLC36A4, SLC5A12, SLC5A8, SLC66A2, SLC6A7, SLC7A14, SLC8A1, SLC8A3, SLCO1A2, SNAP25, SOD1, SORBS3, SOX1, SOX2, SOX5, SPA17, SPARC, SPEN, SPOCK3, SPON2, SPRED2, SPRY2, SPTBN1, SRSF3, SRSF7, SSBP3, SSTR2, STMN3, STMN4, STX1A, SYAP1, SYN3, SYNCRIP, SYNE1, SYT1, SYT10, SYT2, SYT3, SYT5, SYT7, SYT8, SYT9, TAF3, TBC1D24, TBC1D30, TBX2, TCF7L2, TENM1, TENM2, TENM3, TET1, TET3, TGFBR1, TIA1, TIAL1, TIAM1, TIMP3, TJP2, TLCD3B, TLL1, TMEM132E, TMTC2, TNIK, TOB1, TP53INP1, TPT1, TRIM3, TRIM56, TRIO, TSC22D1, TSPOAP1, TTBK2, TTYH3, TUBA3D, TUBB4B, UBE2D2, UBE2D3, UBE2G1, UBE2H, UBE2N, UGT2A3, UGT2B15, UNC13A, UNC79, UNK, UQCR10, UQCRB, UQCRFS1, UQCRH, UQCRQ, VAMP2, VAPB, VLDLR, WHRN, YWHAE, YWHAZ, ZC3H18, ZFAND6, ZFHX3, ZFHX4, ZMIZ2, ZNF462, ZNF541, ZNF569, ZNF609, ZNF704, ZSWIM8

Column: 41380_2023_2314_MOESM7_ESM.xlsx-MPH_694genes-Unnamed_4
Genes (656): ABAT, ABHD3, ACSS2, ACTB, ACVR2A, ACVR2B, ADAM11, ADAMTSL3, ADCY1, ADCY3, ADRA2A, ADRB2, AFF2, AFF4, AGO2, ALDH2, ALDH4A1, ALDOA, ALDOC, ALK, AMPD2, ANK1, ANK2, ANP32B, APBA1, APBA2, APOB, APP, ARF1, ARGLU1, ARHGAP20, ARHGAP23, ARHGAP39, ARHGAP5, ARX, ASAH2, ASAH2B, ATP13A3, ATP1A1, ATP1B1, ATP5F1A, ATP5F1B, ATP5MC2, ATP5MG, ATP5MK, ATP5PF, ATP6AP1, ATP6V0E1, ATP6V1B2, ATP6V1E1, B3GAT1, BAHD1, BCAS3, BCHE, BLVRB, BMP1, BOLL, BRD2, BRD4, BRDT, BTBD8, CA12, CA14, CA6, CA9, CACNA1B, CACNA1I, CACNA2D4, CADPS, CALB2, CALM1, CALM3, CAMK1D, CAMK2D, CAMKK1, CASK, CASKIN1, CASKIN2, CCN2, CCNG1, CD164, CDC14B, CDC23, CDK11B, CELF5, CFDP1, CHD7, CHI3L1, CHIT1, CHRFAM7A, CHRNA1, CHRNA2, CHRNA4, CHRNB1, CHRNB2, CHRNB4, CIC, CIDEA, CIDEB, CIDEC, CKM, CLCN2, CLSTN2, CMAS, CNGA1, CNGA3, CNGA4, CNTNAP2, COL13A1, COL4A1, COX5B, COX6B1, COX6C, COX7C, COX8A, COXFA4, CPEB1, CPEB2, CPEB4, CPLX1, CRB1, CREBBP, CRYAA, CRYAB, CS, CSDE1, CSNK1A1, CSNK1G2, CTBP2, CTDSP1, CTNND2, CUX2, CYBRD1, CYCS, DACH1, DAZAP1, DBI, DDIT4, DDIT4L, DDX17, DGCR2, DGKH, DGKQ, DGKZ, DHRS11, DLG1, DNAAF2, DNAJC12, DNM1, DOT1L, DPEP2, DPP10, DRD2, DSCAM, DSCAML1, DTNB, DUSP7, DYNLL2, EEF1A2, EGFLAM, EGR2, EIF4A1, EIF4A2, EIF4E2, ELAVL2, ELAVL4, ENO1, EP300, ERAP1, ERAP2, ERC2, ERG, ERICH2, ETFRF1, EVA1C, FABP3, FABP7, FAM107B, FAP, FAT3, FAU, FAXC, FIS1, FLI1, FLOT1, FLVCR2, FMNL1, FMNL3, FOS, FOSL1, FOSL2, FURIN, FUT3, FUT9, G3BP1, GABBR1, GABRP, GAD1, GALR2, GARNL3, GCK, GDAP2, GFRAL, GGPS1, GGT1, GLRA1, GLUL, GLYATL3, GNAO1, GNB1, GNG13, GOT1, GPC5, GPR158, GPR21, GPR52, GPT, GPT2, GRIA3, GRIA4, GRIK1, GRIK2, GRK3, GRM3, GSK3B, GSN, GSTT2, GSTT2B, GSTT4, GUCY1B1, GUCY2F, GULP1, H3-3A, H4C13, H4C14, H4C16, H4C4, H4C6, HCN3, HDAC6, HECA, HELZ, HIPK2, HIPK3, HLF, HMGB2, HMGB3, HNRNPAB, HNRNPL, HNRNPR, HPCAL1, HS3ST5, HSP90AA1, HSP90AB1, HSPA1B, HSPA5, HSPG2, HTR1A, HTR4, HYKK, IGF1R, IGF2BP1, IGF2BP2, IGF2BP3, IGLON5, IGSF9, INHBA, INHBB, IP6K1, IRF2BP1, IRF2BP2, IRF2BPL, ITM2A, ITM2B, ITM2C, JPH1, JPH2, JPH3, JPT1, JPT2, KAZN, KCNA1, KCNAB1, KCNAB2, KCNB1, KCNB2, KCNH1, KCNIP1, KCNIP3, KCNIP4, KCNJ12, KCNJ2, KCNJ4, KCNK18, KCNMA1, KCNN1, KCTD12, KCTD16, KCTD3, KEL, KIF13A, KIF1A, KIRREL1, KIRREL3, KMT2E, LARP4, LCOR, LCORL, LCP1, LHX8, LMLN, LNPEP, LOC400499, LRP2, LRRC4C, LRRN2, LSAMP, MADD, MAP1A, MAP1B, MAPK1, MAPT, MARK3, MBNL1, MBNL2, MDH1, MDH2, MEIS1, MEIS2, MELTF, MEX3B, MEX3C, MFSD6, MICOS10, MKNK1, MMP15, MOB2, MOXD1, MSI2, MSN, MSRA, MSRB3, MSTN, MYLIP, NAGK, NCAM1, NCAM2, NCOA1, NCOA2, NCOA3, NCOA7, NCOR1, NCS1, NDRG3, NDUFA1, NDUFB3, NEGR1, NFIA, NGDN, NIPBL, NKX2-4, NOS1AP, NOTCH1, NOTCH4, NOVA1, NPC2, NPTN, NR1D2, NR1H3, NR4A2, NR5A1, NR5A2, NRCAM, NT5DC1, NTM, NTN1, NUPR1, OAZ2, OCA2, OPCML, OTOP1, OTOP2, OTX1, OVGP1, OXR1, PABPC1, PABPC1L, PABPC3, PABPC4, PABPC4L, PABPC5, PAFAH1B1, PALS1, PAN3, PAX6, PCBP3, PCYT1A, PDE11A, PDE1A, PDE4B, PDE9A, PDK3, PFN4, PGAP2, PHACTR1, PHACTR2, PHGDH, PICALM, PIK3R3, PITPNM2, PKM, PKN2, PLCB4, PLCXD1, PLCXD2, PLCXD3, PLIN2, PLPP1, PLPP3, PLS3, PMP2, POSTN, PPARA, PPARD, PPARG, PPIB, PPIF, PPM1A, PPP1CB, PPP1R9A, PPP2CA, PPP2R5E, PPP3CA, PRKACA, PRKACB, PRKAR1A, PRKAR1B, PRKAR2A, PRKCA, PRKCE, PRKX, PROX1, PRRC2A, PTBP1, PTBP2, PTBP3, PTPN11, PTPN9, PTPRB, PTPRD, PTPRG, PTPRN, PUM2, PURA, RAB11FIP4, RAB5B, RAB5C, RALA, RAP1A, RAP1GAP, RAPGEF4, RBFOX1, RBM39, RBMS3, RBPMS, RCVRN, RGS17, RGS7, RGS7BP, RGS9, RIMBP2, RIMS1, RIMS2, RNF38, RPL10L, RPL13, RPL17-C18orf32, RPL21, RPL24, RPL28, RPL29, RPL31, RPL36, RPL36A, RPL38, RPL39, RPL39L, RPL5, RPL8, RPL9, RPLP1, RPS10, RPS13, RPS20, RPS21, RPS23, RPS27, RPS27A, RPS29, RPS3, RPS3A, RPS6, RPS7, RPS9, RRAD, RTN1, RTN3, RTN4, SCD5, SCN11A, SCN8A, SCP2D1, SCRT1, SDC1, SDC2, SDC4, SDHAF4, SEMA6A, SEMA6D, SERBP1, SERPINB1, SERPINI1, SETD5, SH3BP5L, SH3GL3, SH3KBP1, SHANK1, SHF, SIN3A, SIN3B, SLC12A4, SLC16A12, SLC17A3, SLC17A4, SLC17A5, SLC18A3, SLC1A3, SLC22A4, SLC22A5, SLC24A2, SLC24A3, SLC25A3, SLC25A4, SLC2A1, SLC2A3, SLC2A8, SLC36A1, SLC36A2, SLC36A3, SLC36A4, SLC5A12, SLC5A8, SLC66A2, SLC6A7, SLC7A14, SLC8A1, SLC8A3, SLCO1A2, SNAP25, SOD1, SORBS3, SOX1, SOX2, SOX5, SPA17, SPARC, SPEN, SPOCK3, SPON2, SPRED2, SPRY2, SPTBN1, SRSF3, SRSF7, SSBP3, SSTR2, STMN3, STMN4, STX1A, SYAP1, SYN3, SYNCRIP, SYNE1, SYT1, SYT10, SYT2, SYT3, SYT5, SYT7, SYT8, SYT9, TAF3, TBC1D24, TBC1D30, TBX2, TCF7L2, TENM1, TENM2, TENM3, TET1, TET3, TGFBR1, TIA1, TIAL1, TIAM1, TIMP3, TJP2, TLCD3B, TLL1, TMEM132E, TMTC2, TNIK, TOB1, TP53INP1, TPT1, TRIM3, TRIM56, TRIO, TSC22D1, TSPOAP1, TTBK2, TTYH3, TUBA3D, TUBB4B, UBE2D2, UBE2D3, UBE2G1, UBE2H, UBE2N, UGT2A3, UGT2B15, UNC13A, UNC79, UNK, UQCR10, UQCRB, UQCRFS1, UQCRH, UQCRQ, VAMP2, VAPB, VLDLR, WHRN, YWHAE, YWHAZ, ZC3H18, ZFAND6, ZFHX3, ZFHX4, ZMIZ2, ZNF462, ZNF541, ZNF569, ZNF609, ZNF704, ZSWIM8

Column: 41380_2023_2314_MOESM7_ESM.xlsx-ATX_248genes-Unnamed_3
Genes (254): ACHE, ADAM11, ADCY1, ADRB2, ALK, APBA1, APBA2, APOB, APP, ATP1A1, ATP1B1, ATP5F1B, BCAS3, CA12, CA14, CA6, CA9, CACNA1I, CALB2, CALM1, CALM3, CAMK2D, CBLB, CCN2, CELF5, CES1, CES2, CES3, CES4A, CES5A, CFDP1, CHRFAM7A, CIDEA, CIDEC, CKM, CNTNAP2, COL4A1, COXFA4, CPEB1, CPEB2, CPEB4, CPLX1, CRYAA, CRYAB, CSDE1, CSNK1G2, CTDSP1, CTNND2, CUX2, CYCS, DACH1, DAZAP1, DDIT4L, DGKZ, DNAAF2, DNAJC12, DPEP2, DUSP7, EGR2, EIF4E2, ELAVL2, ELAVL4, ERG, ETFRF1, FABP3, FABP7, FAM107B, FAP, FAXC, FKBP1A, FKBP1B, FLI1, FLVCR2, FMNL1, FMNL3, FURIN, GABRP, GAD1, GALR2, GAPDH, GDAP2, GGT1, GNAO1, GNB1, GNG13, GPC5, GRIK2, GSTT2, GSTT2B, H3-3A, H4C13, H4C14, H4C16, H4C4, H4C6, HCN3, HECA, HLF, HMGB2, HMGB3, HNRNPR, HPCAL1, HSP90AA1, HSP90AB1, HSPA1B, HSPB1, HSPB2, HSPB6, HSPG2, HTR1A, HTR4, IGLON5, KCNA1, KCND2, KCNIP1, KCNJ12, KCNJ2, KCNJ4, KCNMA1, KEL, KIRREL1, KIRREL3, LCOR, LCORL, LCP1, LOC400499, LRP2, LRRN2, LSAMP, MAP1A, MAP1B, MEIS1, MEIS2, MSI2, MSTN, MT-ATP6, MT-CYB, MT-ND1, MT-ND2, MT-ND4, MT-ND5, NAGK, NCAM1, NCAM2, NCS1, NDUFAB1, NKX2-4, NOTCH4, NOVA1, NPTN, NR1D2, NR4A2, NR5A1, NR5A2, NRCAM, NTM, NUPR1, OAZ2, OCA2, OPCML, OTX1, PABPC4, PCBP3, PCYT1A, PDE4B, PHACTR1, PHACTR2, PHGDH, PITPNB, PLCXD1, PLS3, PMP2, POSTN, PPARA, PPARD, PPARG, PPIB, PPIF, PPP1CB, PPP3CA, PPP3R1, PRKACA, PRKACB, PRKAR1A, PRKAR1B, PRKAR2A, PRKCA, PROX1, PTPRN, PUM2, RBMS3, RBPMS, RCVRN, RGS9, RIMS1, RIMS2, RPL21, RPL28, RRAD, RTN1, RTN3, RTN4, SCN8A, SDC1, SDC2, SDC4, SLC17A4, SLC17A5, SLC1A3, SLC22A4, SLC22A5, SLC24A2, SLC25A3, SLC25A4, SLC2A1, SLC2A3, SLC2A8, SLC5A12, SLC5A8, SLC66A2, SOD1, SPA17, SPON2, SPRY2, SPTBN1, SSTR2, ST6GAL1, ST6GAL2, SYAP1, SYN3, SYNCRIP, SYT1, SYT2, TBC1D24, TCF7L2, TIA1, TIAL1, TOB1, TRIM56, TSC22D1, TUBA3D, UBC, UBE2D2, UBE2D3, ULK1, ULK2, VAMP2, YWHAE, ZC3H18, ZFAND6, ZFHX3, ZFHX4, ZMIZ2, ZNF462

Column: 41380_2023_2314_MOESM7_ESM.xlsx-ATX_248genes-Unnamed_4
Genes (248): ACHE, ADAM11, ADCY1, ADRB2, ALK, APBA1, APBA2, APOB, APP, ATP1A1, ATP1B1, ATP5F1B, BCAS3, CA12, CA14, CA6, CA9, CACNA1I, CALB2, CALM1, CALM3, CAMK2D, CBLB, CCN2, CELF5, CES1, CES2, CES3, CES4A, CES5A, CFDP1, CHRFAM7A, CIDEA, CIDEC, CKM, CNTNAP2, COL4A1, COXFA4, CPEB1, CPEB2, CPEB4, CPLX1, CRYAA, CRYAB, CSDE1, CSNK1G2, CTDSP1, CTNND2, CUX2, CYCS, DACH1, DAZAP1, DDIT4L, DGKZ, DNAAF2, DNAJC12, DPEP2, DUSP7, EGR2, EIF4E2, ELAVL2, ELAVL4, ERG, ETFRF1, FABP3, FABP7, FAM107B, FAP, FAXC, FKBP1A, FKBP1B, FLI1, FLVCR2, FMNL1, FMNL3, FURIN, GABRP, GAD1, GALR2, GAPDH, GDAP2, GGT1, GNAO1, GNB1, GNG13, GPC5, GRIK2, GSTT2, GSTT2B, H3-3A, H4C13, H4C14, H4C16, H4C4, H4C6, HCN3, HECA, HLF, HMGB2, HMGB3, HNRNPR, HPCAL1, HSP90AA1, HSP90AB1, HSPA1B, HSPB1, HSPB2, HSPB6, HSPG2, HTR1A, HTR4, IGLON5, KCNA1, KCND2, KCNIP1, KCNJ12, KCNJ2, KCNJ4, KCNMA1, KEL, KIRREL1, KIRREL3, LCOR, LCORL, LCP1, LOC400499, LRP2, LRRN2, LSAMP, MAP1A, MAP1B, MEIS1, MEIS2, MSI2, MSTN, NAGK, NCAM1, NCAM2, NCS1, NDUFAB1, NKX2-4, NOTCH4, NOVA1, NPTN, NR1D2, NR4A2, NR5A1, NR5A2, NRCAM, NTM, NUPR1, OAZ2, OCA2, OPCML, OTX1, PABPC4, PCBP3, PCYT1A, PDE4B, PHACTR1, PHACTR2, PHGDH, PITPNB, PLCXD1, PLS3, PMP2, POSTN, PPARA, PPARD, PPARG, PPIB, PPIF, PPP1CB, PPP3CA, PPP3R1, PRKACA, PRKACB, PRKAR1A, PRKAR1B, PRKAR2A, PRKCA, PROX1, PTPRN, PUM2, RBMS3, RBPMS, RCVRN, RGS9, RIMS1, RIMS2, RPL21, RPL28, RRAD, RTN1, RTN3, RTN4, SCN8A, SDC1, SDC2, SDC4, SLC17A4, SLC17A5, SLC1A3, SLC22A4, SLC22A5, SLC24A2, SLC25A3, SLC25A4, SLC2A1, SLC2A3, SLC2A8, SLC5A12, SLC5A8, SLC66A2, SOD1, SPA17, SPON2, SPRY2, SPTBN1, SSTR2, ST6GAL1, ST6GAL2, SYAP1, SYN3, SYNCRIP, SYT1, SYT2, TBC1D24, TCF7L2, TIA1, TIAL1, TOB1, TRIM56, TSC22D1, TUBA3D, UBC, UBE2D2, UBE2D3, ULK1, ULK2, VAMP2, YWHAE, ZC3H18, ZFAND6, ZFHX3, ZFHX4, ZMIZ2, ZNF462

Column: 41380_2023_2314_MOESM8_ESM.xlsx-ADHD_GWAS_genes-Unnamed_1
Genes (383): ABCA12, ABCC8, ABL1, ACP1, ACP2, ACTN2, ADAMTS15, ADAMTS17, ADAMTS9, ADCY5, ADGRL1, AGTR1, ALDH16A1, ALDH2, ALDH7A1, AMPD2, ANTXR2, ARSA, ARTN, ATP1A3, ATP1B1, ATP4A, ATP4B, AURKA, AZGP1, AZIN1, BACE1, BACE2, BCL2L10, BDNF, BMPR1B, BMPR2, BPIFA2, BPIFB1, BRCA1, BRD3, BTD, BTN3A3, C1QB, C1QTNF9, C3, C9, CA14, CACNA1D, CACNA1E, CACNA2D1, CACNB2, CACNG1, CALM1, CAMK1G, CAMK2G, CAMK4, CAMKV, CAPZA2, CATSPER2, CATSPER4, CCR4, CD160, CD209, CD247, CD300LG, CD34, CD40, CD48, CDC25B, CDK5, CDK8, CEL, CELSR2, CGREF1, CHRDL2, CHRM2, CHRM3, CHRNB2, CHST10, CHST4, CHUK, CLPS, CLU, CNMD, CNTF, COL19A1, COL2A1, COL4A4, COL5A1, CRHR1, CRIM1, CSNK1G2, CSPG5, CTNNB1, CXCR4, CYP1B1, CYP20A1, CYP26C1, CYP4V2, CYP4Z1, DAG1, DAGLA, DCLK1, DCLK2, DERL1, DNASE1, DPP10, DSTYK, ECM1, EDAR, EDEM2, EFNA5, EMILIN1, EPAS1, EPHA1, ERBB3, ERBIN, ERP29, ESRRG, ETNPPL, EXTL2, FARS2, FBLN7, FGB, FGF17, FGF5, FGFR1, FKBP4, FKBP6, FLRT1, FOLH1, FST, FURIN, FYN, GABBR2, GABRB1, GABRR3, GALNT2, GANC, GGTLC1, GHR, GLRA1, GNS, GPC1, GPC2, GPM6A, GPR135, GPR19, GPX5, GPX6, GRIA1, GRID2, GRIK5, GRK4, GRM2, GRM4, GSTA2, GSTA3, GSTZ1, GUCY1A1, H1-1, H1-5, HABP2, HAO1, HASPIN, HCN1, HDAC1, HDAC4, HEXA, HILPDA, HPGD, HTN3, HTR2B, HTR3A, HTR3B, HTR6, HTRA1, HYAL1, HYAL3, ICOS, IFIT1, IGF1R, IL10, IL17RA, IL18BP, IL19, IL2, IL20, IMPDH2, INHBA, ITGA1, ITGA2, ITGAE, ITGB8, ITPR3, JAK3, KAT2B, KBTBD12, KCNA2, KCNA6, KCNH3, KCNJ13, KCNJ3, KCNJ6, KCNK18, KCNK2, KDM1B, KDM4A, KHK, KLHL20, KLHL29, KLHL33, LAMB2, LAMP3, LATS1, LCN2, LILRB5, LIPA, LIPK, LIPN, LNPEP, LPAR5, LPAR6, LPL, LRTOMT, LUM, LY96, LYG1, LYG2, MAK, MAN2B1, MANBA, MAP2K1, MAP3K2, MAP3K20, MAP4K2, MAPKAPK5, MAPT, MASP1, MEP1B, MET, MFAP2, MLN, MME, MMEL1, MMP24, MPL, MRGPRF, MST1, MST1R, MYO3B, NCAN, NCR2, NDNF, NELL1, NFKB1, NIM1K, NPC1L1, NPR1, NPTN, NPY1R, NR2E3, NXPH3, OLFM4, OLFML1, OPRD1, OR11A1, OR2B11, OSTN, OTOL1, OVCH2, P3H1, P4HTM, PAEP, PCDHB10, PCSK7, PDE10A, PDE11A, PDE1C, PDE4D, PDE7A, PDGFRA, PDGFRL, PDZD2, PEAK1, PENK, PHOSPHO1, PKD2L1, PLA2G2E, PLA2R1, PLBD1, PLCG2, PNLIP, POMC, PPARD, PPIL4, PPM1B, PRG2, PRKACA, PRKCD, PRKCQ, PRKD1, PRKD2, PRKG1, PRKG2, PSENEN, PSMB6, PTAFR, PTGDR, PTH2R, PTN, PTPN1, PTPN11, PTPRF, PTPRG, PTPRJ, PXDN, PYGM, RAD51, RB1, RGS4, RHCE, RPN2, RPS6KA1, RPS6KA5, RXRB, S1PR1, SAA1, SCG5, SCN2A, SECTM1, SEMA3F, SERPINB11, SIDT2, SIRPB1, SLC12A7, SLC13A1, SLC19A1, SLC22A5, SLC34A2, SLC39A5, SLC5A1, SLC6A20, SLC6A9, SLC7A7, SLC9A3, SLCO4A1, SLIT1, SNRK, SPACA3, SPARC, SPOCK1, SRPK2, SSTR1, ST3GAL3, STK32A, STK32C, STK39, STYK1, TAFA5, TARS1, TFPI2, TG, THRB, TIE1, TIMP3, TNKS, TPCN1, TRHR, TRPM7, TRPM8, TSSK1B, TTBK2, TTL, TUFT1, TULP1, UGT2B11, ULK4, VAMP8, VPREB1, VWA2, VWC2, WFIKKN1, WNT3, WNT4, WNT9B, XCL2

Column: 41380_2023_2314_MOESM8_ESM.xlsx-ADHD_GWAS_genes-Unnamed_2
Genes (383): ABCA12, ABCC8, ABL1, ACP1, ACP2, ACTN2, ADAMTS15, ADAMTS17, ADAMTS9, ADCY5, ADGRL1, AGTR1, ALDH16A1, ALDH2, ALDH7A1, AMPD2, ANTXR2, ARSA, ARTN, ATP1A3, ATP1B1, ATP4A, ATP4B, AURKA, AZGP1, AZIN1, BACE1, BACE2, BCL2L10, BDNF, BMPR1B, BMPR2, BPIFA2, BPIFB1, BRCA1, BRD3, BTD, BTN3A3, C1QB, C1QTNF9, C3, C9, CA14, CACNA1D, CACNA1E, CACNA2D1, CACNB2, CACNG1, CALM1, CAMK1G, CAMK2G, CAMK4, CAMKV, CAPZA2, CATSPER2, CATSPER4, CCR4, CD160, CD209, CD247, CD300LG, CD34, CD40, CD48, CDC25B, CDK5, CDK8, CEL, CELSR2, CGREF1, CHRDL2, CHRM2, CHRM3, CHRNB2, CHST10, CHST4, CHUK, CLPS, CLU, CNMD, CNTF, COL19A1, COL2A1, COL4A4, COL5A1, CRHR1, CRIM1, CSNK1G2, CSPG5, CTNNB1, CXCR4, CYP1B1, CYP20A1, CYP26C1, CYP4V2, CYP4Z1, DAG1, DAGLA, DCLK1, DCLK2, DERL1, DNASE1, DPP10, DSTYK, ECM1, EDAR, EDEM2, EFNA5, EMILIN1, EPAS1, EPHA1, ERBB3, ERBIN, ERP29, ESRRG, ETNPPL, EXTL2, FARS2, FBLN7, FGB, FGF17, FGF5, FGFR1, FKBP4, FKBP6, FLRT1, FOLH1, FST, FURIN, FYN, GABBR2, GABRB1, GABRR3, GALNT2, GANC, GGTLC1, GHR, GLRA1, GNS, GPC1, GPC2, GPM6A, GPR135, GPR19, GPX5, GPX6, GRIA1, GRID2, GRIK5, GRK4, GRM2, GRM4, GSTA2, GSTA3, GSTZ1, GUCY1A1, H1-1, H1-5, HABP2, HAO1, HASPIN, HCN1, HDAC1, HDAC4, HEXA, HILPDA, HPGD, HTN3, HTR2B, HTR3A, HTR3B, HTR6, HTRA1, HYAL1, HYAL3, ICOS, IFIT1, IGF1R, IL10, IL17RA, IL18BP, IL19, IL2, IL20, IMPDH2, INHBA, ITGA1, ITGA2, ITGAE, ITGB8, ITPR3, JAK3, KAT2B, KBTBD12, KCNA2, KCNA6, KCNH3, KCNJ13, KCNJ3, KCNJ6, KCNK18, KCNK2, KDM1B, KDM4A, KHK, KLHL20, KLHL29, KLHL33, LAMB2, LAMP3, LATS1, LCN2, LILRB5, LIPA, LIPK, LIPN, LNPEP, LPAR5, LPAR6, LPL, LRRC51, LUM, LY96, LYG1, LYG2, MAK, MAN2B1, MANBA, MAP2K1, MAP3K2, MAP3K20, MAP4K2, MAPKAPK5, MAPT, MASP1, MEP1B, MET, MFAP2, MLN, MME, MMEL1, MMP24, MPL, MRGPRF, MST1, MST1R, MYO3B, NCAN, NCR2, NDNF, NELL1, NFKB1, NIM1K, NPC1L1, NPR1, NPTN, NPY1R, NXPH3, OLFM4, OLFML1, OPRD1, OR11A1, OR2B11, OSTN, OTOL1, OVCH2, P3H1, P4HTM, PAEP, PCDHB10, PCSK7, PDE10A, PDE11A, PDE1C, PDE4D, PDE7A, PDGFRA, PDGFRL, PDZD2, PEAK1, PENK, PHOSPHO1, PKD2L1, PLA2G2E, PLA2R1, PLBD1, PLCG2, PNLIP, POMC, PPARD, PPIL4, PPM1B, PRG2, PRKACA, PRKCD, PRKCQ, PRKD1, PRKD2, PRKG1, PRKG2, PSENEN, PSMB6, PTAFR, PTGDR, PTH2R, PTN, PTPN1, PTPN11, PTPRF, PTPRG, PTPRJ, PXDN, PYGM, RAD51, RB1, RGS4, RHCE, RPN2, RPS6KA1, RPS6KA5, RXRB, S1PR1, SAA1, SCG5, SCN2A, SECTM1, SEMA3F, SERPINB11, SIDT2, SIRPB1, SLC12A7, SLC13A1, SLC19A1, SLC22A5, SLC34A2, SLC39A5, SLC5A1, SLC6A20, SLC6A9, SLC7A7, SLC9A3, SLCO4A1, SLIT1, SNRK, SPACA3, SPARC, SPOCK1, SRPK2, SSTR1, ST3GAL3, STK32A, STK32C, STK39, STYK1, TAFA5, TARS1, TFPI2, TG, THRB, TIE1, TIMP3, TNKS, TPCN1, TRHR, TRPM7, TRPM8, TSSK1B, TTBK2, TTL, TUBB8B, TUFT1, TULP1, UGT2B11, ULK4, VAMP8, VPREB1, VWA2, VWC2, WFIKKN1, WNT3, WNT4, WNT9B, XCL2

Column: 41380_2023_2314_MOESM9_ESM.xlsx-GWAS_support_genes-GWAS_data_of_ADHD_supports_overlap_genes
Genes (25): ALDH2, AMPD2, ATP1B1, CA14, CALM1, CHRNB2, CSNK1G2, DPP10, FURIN, GLRA1, IGF1R, INHBA, KCNK18, LNPEP, MAPT, NPTN, PDE11A, PPARD, PRKACA, PTPN11, PTPRG, SLC22A5, SPARC, TIMP3, TTBK2

Column: 41380_2023_2314_MOESM9_ESM.xlsx-GwasSupportDrugRepurposing1-OTP-symbol
Genes (11): ALDH2, CA14, GLRA1, IGF1R, INHBA, KCNK18, MAPT, PDE11A, PPARD, PRKACA, SLC22A5

Column: 41380_2023_2314_MOESM9_ESM.xlsx-MultiLevelDrugRepurposing2-symbol
Genes (22): ALDH2, APP, BCHE, CACNA1I, CHRNB4, CLCN2, GABBR1, GRIK1, GRIK2, GRM3, GSK3B, HTR4, IGF1R, MAPK1, MAPT, NCAM1, PDE4B, PPARA, RTN4, SNAP25, SOD1, VAMP2

Column: 41380_2023_2314_MOESM9_ESM.xlsx-ADHD_clinical_trials-symbol
Genes (11): ACHE, ADRA2A, ADRB2, CHRNA4, CHRNB2, DRD2, GRIA3, GRIA4, HTR1A, SCN11A, SCN8A
